Paper: PMC8882672
Gene lists read by software from the paper's tables and supplementary files (Rummagene). Names were converted to human gene symbols, whatever the organism studied; row order is not kept.

Column: 41392_2022_881_MOESM2_ESM.xlsx-DEGs_of_P2_epithelial_subtypes-gene_symbol_name
Caption: Based on this hypothesis, we identified five clusters (clusters 4, 5, 6, 9, and **1**)  Dataset 1
Genes (332): HSPA1B IL13RA1 CDA MISP GUCA2B AQP8 ZFHX3 AREG S100A9 BMX GRK5 CXCR4 SNRNP27 RASD1 INSM1 DEFA6 PABPC1 MLLT3 MGLL SLC26A3 NKG7 PCSK1 IGFBP3 CCL4 GCG WDR11 ZNF428 CXCL2 MUC2 CFDP1 ENTPD8 REG1B S100A8 IFT25 CD37 TPSG1 PTPRC CD3D PLCG2 KLRD1 SMIM14 CLIC1 LIPG LGALS2 PTPN18 BCAS1 SLC26A2 KLF4 MUC13 TMSB10 PLAAT2 ERLN DSC2 PCCA SCG3 TPH1 GNAS SERPINA1 IGFBP2 LY6G6F-LY6G6D PAK3 SCG2 C6orf141 ACADSB HSP90AB1 FABP1 MS4A12 RASEF SKAP2 CHD9 CD52 MXD1 MUC12 SCT CD2 SPINK5 CD96 ANKRD36C ABHD3 KLK13 SH2D6 TUBB2A PSMF1 SCNN1A CLCA4 COMMD6 CACNA1A DMBT1 LDHA LYPD8 SLC38A11 PNISR SPDEF OLFM4 CD3G AVIL CLCA1 STX1A ADGRG6 PYY NEDD4L APOD CDC42EP3 MT1H HPGDS TPT1 PLA2G2A RIOK3 POLR1D CCSER1 PLAAT3 MS4A8 CCNYL1 ACTB ITGA1 GTF3A ZG16 RGCC EIF1B TFF1 TAS1R3 CXCL3 DDC CRYM ALOX5AP CXCL1 HCK TRPM5 TNNC1 PLAAT4 HSPA1A TM4SF5 QSOX1 CA1 LCN15 PCP4 SPATS2L RIMBP2 ISL1 SAP18 REG4 CD74 HMGA1 RGS13 CD8A L1TD1 DPYSL3 STIM2 MLPH MAP7 PI3 LDHB HSPH1 MYOM1 SYP CST3 CD177 PBXIP1 FEV FKBP1A SLC12A2 DHRS9 CHGA SYT13 DDAH2 SERPINA11 FFAR4 IFITM3 MINPP1 CA7 CRIP1 B3GNT7 ADH1C APIP FCGBP MUC1 TPPP3 RPS18 ISG20 CREB3L1 IMP4 PCSK1N CAPN8 LGALS9B NBPF14 NISCH LUC7L3 MT2A HLA-DRB1 LYZ RFX3 FRMD1 UTRN NCMAP FABP3 TGFBI CORO1A PSTPIP2 KLK12 ANXA4 BEST4 EREG UFM1 CHGB LCP1 LCN2 LTB LPIN2 MT1G REG3A IFI27 CCL5 VEGFA HIP1R KLRB1 CA2 PLAUR HTR3E ASMTL TSPAN11 RPS6 SPIB SPTLC2 HES6 CDHR3 SYTL2 TTR ITPR2 POU2F3 MTSS1 CCDC141 RAB27A GCLC PTPRR TAMALIN COXFA4L3 IGSF3 CCL4L2 SAMD9 CD3E EMP1 LAPTM5 LIPH LSP1 RPL22L1 ANK2 HCST RAC2 GZMA RPS10 PLAC8 IL17RB IRAG2 KIF5C RPL7 KRT20 FBXO32 RPL8 GNG13 SH3BGRL3 PAM TFF3 TSPAN14 OTOP2 PCK1 COL27A1 GMDS AKAP17A CCL14 TREH GSN GPR153 RPS25 LIMCH1 UCN3 ALOX5 INSL5 ETV1 NKX2-2 TENT5A CRYBA2 RGS1 GULP1 AFAP1L2 NEUROD1 CEACAM5 SELENOP GCH1 LGALS9C HES4 ISG15 HLA-DRA EVL SPINK4 SAMD11 GUCA2A TGM3 CLTA REG1A EIF5A TSPAN3 TCIM DST PIGR IFI6 ACAP1 SH3KBP1 HEPACAM2 LCK SH2D7 NCOR2 SPINK1 TCF7L2 SDCBP2 PTGS1 CXCL13 CD53 TFRC CRIP2 CA4 CD69 PERP TFPI SLC20A1 HOPX CDH1 GZMB SCGN DEFB1 HLA-E CD14 ZG16B
